Gene lists read by software from the paper's tables and supplementary files (Rummagene). Names were converted to human gene symbols, whatever the organism studied; row order is not kept.

Genes (7): ACACA, FOXD3, HLTF, KLF9, MYB, NFIX, SCD
Column: mmc1.docx-0-Gene

Paper: PMC11995140
